Gene lists read by software from the paper's tables and supplementary files (Rummagene). Names were converted to human gene symbols, whatever the organism studied; row order is not kept.

Genes (5): CFTR, MCAT, MID1, INSR, UPP1
Column: v1.xml-Table_1-Sub-factor

Paper: PMC4834869
